Source: Rummagene, which extracts columns of genes from supplementary tables. Genes are given as human symbols even where the study used another organism, and not in the table's order.

Genes (6): INSR, FLT1, KDR, PPIA, ACTB, B2M
Column: 41416_2018_347_MOESM1_ESM.docx-0-Human
Caption: colon as described previously.9,22 Similar procedures were applied to isolate EC from murine tumours (**Supplementary data**)  Supplementary Material

Paper: PMC6342959
